Paper: PMC8053289
Source: Rummagene, which extracts columns of genes from supplementary tables. Genes are given as human symbols even where the study used another organism, and not in the table's order.

Column: 40104_2021_574_MOESM2_ESM.xlsx-S9-Unnamed_1
Caption: The body weights were measured weekly from hatch to 8 weeks of age (Table S**1**)  Additional file 2: Table S1. Descriptive statistics for body weight of females and males from hatch to 8 weeks of age. Table S2. Descriptive statistics for the left shank and sternum length of females and males during the experiment. Table S3. Summary statistics for transcriptome sequencing data. Table S4. Classification of different expression patterns of genes. Table S5. Descriptive statistics for heterosis of the length of shank and sternum for females and males during the experiment. Table S6. Heterosis of carcass performance for F1 progenies at 6 weeks of age. Table S7. Gene expression patterns of differentially expressed genes in reciprocal crosses. Table S8. GO terms of the top 20 overdominant genes in the RC and CR groups. Table S9. Detailed information on the overlap of nonadditive genes in RC and CR groups
Genes (30): ATP5F1C, ATP5MC3, ATP5PD, ATP5PF, ATP6AP1, ATP6V0A1, ATP6V0A2, ATP6V1G3, COX17, COX6A1, COX6B1, COXFA4, NDUFA1, NDUFA5, NDUFA6, NDUFA8, NDUFA9, NDUFB3, NDUFB5, NDUFB9, NDUFS6, NDUFV2, SDHA, SDHB, TCIRG1, UQCR10, UQCR11, UQCRFS1, UQCRHL, UQCRQ
